Paper: PMC10603140
Source: Rummagene, which extracts columns of genes from supplementary tables. Genes are given as human symbols even where the study used another organism, and not in the table's order.

Column: 41389_2023_Article_492.nxml--Gene
Caption: reports of TP53 and KRAS mutations in nondysplastic IBD colon, albeit at low frequency [**1**]  Top recurrent mutations between non-dysplastic UC and CACNFKBIZTRAF3IP2PIGRZC3H12AARID1AFBXW7APCRNF43KRASBRAFSMAD4TP53
Genes (12): SMAD4 KRAS NFKBIZ ZC3H12A TP53 FBXW7 PIGR TRAF3IP2 ARID1A RNF43 BRAF APC
